Paper: PMC12127635
Source: Rummagene, which extracts columns of genes from supplementary tables. Genes are given as human symbols even where the study used another organism, and not in the table's order.

Column: DataSheet1.docx-0-Gene
Genes (19): ABCB1, ABCC2, ABCC4, ABCG2, ADORA2A, ATIC, CCND1, FPGS, GGH, GSTP1, MTHFD1, MTHFR, MTR, MTRR, NOS3, SLC19A1, SLC28A2, SLCO1B1, TYMS
